Paper: PMC7772010
Gene lists read by software from the paper's tables and supplementary files (Rummagene). Names were converted to human gene symbols, whatever the organism studied; row order is not kept.

Column: 10-1055-s-0040-1721080.nxml--Codon
Caption: Main results are reported in **Table 1**  Codon usage bias between human ORFeome and polyprotein ORFs from HCoV-OC43 and SARS-CoV-2: a representative analysis of eight codons a b cGATTTTATTTTGAATCGTAGTTAT
Genes (5): AGT, GLYAT, SERPINA1, TAT, UGT8
